Paper: PMC6450757
Source: Rummagene, which extracts columns of genes from supplementary tables. Genes are given as human symbols even where the study used another organism, and not in the table's order.

Column: v1.xml-Table_2-Gene_Symbol
Genes (13): TEX14 P2RX5 KCNMB3 PTGFR NPY5R DKK2 PTH1R PRAME CYP26B1 OCA2 KERA CRYBB2 CAPN6
